Paper: PMC6486482 (part 3 of 3)
Source: Rummagene, which extracts columns of genes from supplementary tables. Genes are given as human symbols even where the study used another organism, and not in the table's order.

Column: mmc3.xlsx-SCDE_time_course_growing-OIS-Unnamed_5
Genes (970): MAP4K2 CNRIP1 PDZD11 GJA1 TROAP ARRDC4 EIF1AX CSGALNACT2 ANPEP ANLN TRIB1 PHLDA2 UHRF1 ATP5PB PARP1 CEBPB JOSD2 NCOR2 DPP4 DKK3 CDKN3 XYLT2 DTYMK KDELR2 PRC1 SHC1 ASF1B SKIC8 POLQ PRKCSH MRPL9 NOTCH1 UBE2N CIC HHIP PLK1 NDUFB6 CSRP2 DUSP6 GSK3A MAD2L1 B4GALT7 GPR68 NCAPH PLXNB2 CDC25B TLN1 CD46 MAGOHB KPNA2 DEK CD151 TUBB6 NEIL3 CASP6 C6orf62 ERH VPS18 RAD51 GDI1 FAAP20 PTMA PRPF19 HSPB1 MCTS1 IFT25 WNK1 CDK1 FRG1 GYS1 TMEM123 HMMR HMGN2 HRAS MYPOP RETREG2 STAT6 FH ARHGAP11A IQGAP3 YWHAZ ATP13A3 ODC1 KCNK2 VDAC3 NUMB STXBP1 PDLIM4 GPR137 ALDH7A1 MT-ND2 DNAJC15 SDF4 AKT1S1 CYB5A SMAD9 SKA2 F2RL1 MCUB TNFRSF10B NSMCE1 BCR CLMB CCT5 PCNA RRM2 MAP2K2 ATG3 LTBR FZD2 CENPE NANS NUCB2 NCAPD2 KLF2 PSME3IP1 PHF5A EXOSC10 CTSC SUMO1 ZCCHC7 SMC4 NACA AGRN LSM3 ITGB3BP SOD2 DRG1 AGPAT2 ZC3H12A ID3 AXL BCAS2 TUBA1C DERA ANP32E EXOSC4 PLEC SBNO2 TMEM131 DOT1L ANXA1 C2CD2 E2F7 KIF2C FKBP7 MET ATG7 MRPS18B SACK1D TAGLN2 ADSL TMEM126A NUTF2 PFDN4 RHBDF1 BUB1 GNB2 RDX SPG7 MLPH CNOT9 TAF9 H2BC12 TCP1 PRKD3 NAT14 NQO1 QSOX1 KCTD13 NUP37 GFPT2 PLEKHA2 OXTR CAVIN1 CENPQ DNMT1 MYBL1 DOCK4 ELK1 ID2 RBBP7 NPM1 UBB HNRNPH1 SLC25A6 ANKRD36B GTSE1 PNPLA6 MXD4 PBK SMS FLYWCH1 NRG1 UBE2M DPM3 CAV1 ZNF770 ZFAND5 NSDHL SLFN5 FBXO5 SPARC FBRS MYH10 GRN RHEB TPM3 EZR TMSB15A KNL1 PLD1 TRPS1 IDS FKBP8 COL5A2 NOL3 SEC13 FGF5 CEP55 TGM2 MKI67 TMEM134 LPCAT1 VCAN BRIX1 RAP1GDS1 LRP1 CCNA2 MCM10 RAP2B DGLUCY ATP6V1G1 SLX9 MGRN1 TRAPPC2L FADS3 PSMG3 S1PR1 OAF CNOT12 ARHGAP23 COL12A1 CAV2 DCBLD2 TTK U2AF1 MAP1A MAPK12 POC5 NPDC1 AK5 OXCT1 MYL12A VTA1 USP53 BCAR1 SEMA6D PLP2 AP3S1 FN3KRP MAST2 LOX UQCC5 NCAPG UBE2C GUSB BUB3 TPM1 PPP1R16A NRAS SPON2 SLIT2 SHCBP1 DSTN IL1B FLOT1 MAN2A1 RAB18 MYL12B CDC45 HIKESHI FANCD2 RBMX JUP NECAB3 CD276 TMEM158 ID1 ACTL6A HES1 ARL8A COL6A1 STMP1 PCID2 CDC42EP2 NIPAL3 PKM GAA ISG15 TUBA1B MRPL1 PSMC3IP BARD1 BUD31 NONO STMN1 SRSF2 ATP5F1A HPRT1 GGA1 RFC4 TMEM14A FKBP1A TMEM51 MAP7D1 FKBP3 EIF4G1 SGSH ANXA5 BCL2L1 TLCD5 ITPRIPL2 SKA3 PLAU SLC25A37 TRIP13 SCARA3 SRSF3 CHTF18 RPL39L PHC2 TMSB4X SIX1 FOXM1 CHST11 PLD3 CELF1 PRRC2A SHROOM1 CLUH CDKN1A MED8 SMC3 GNS RHBDD3 IER3 PLXNA1 HAT1 CXCL12 LRRC59 TGFB1 CNN3 AURKA MT-ND6 PGPEP1 SLC26A11 PGP SREBF1 CDK2 SCAF1 CD82 METTL5 NTSR1 UBE2Q1 RHOA SKP1 TSEN15 IDH2 NACC1 PTPA TNIP1 RPL3 AURKB RFC3 POLR2A ACAT2 BGN FZD8 FBLN1 NAA38 COL3A1 MMP14 CWC27 TSC22D4 SCN9A NCAPG2 FZD7 FSTL1 ESCO2 ZDHHC5 TNIP2 TUBB SH3PXD2A CSNK1G2 SEMA7A JUNB ENTREP3 ANKRD13A H2AC6 BDNF LSM5 LDHA BRI3 HK2 RNASEH2A ESR1 GFRA1 SP140 ABCA1 IL4R KIF20B MBOAT7 POLR2G PRKCA PHB1 RPS6KA3 TMEM132A FOSL1 PTTG1 PSMB2 DEPDC1 MRPL3 DUSP12 CYBA NSMF ADAMTS12 SPSB1 DEPDC7 CENPU METRN SLC66A1 SLC33A2 SLC16A6 TICAM1 DUT SMC2 SPC25 GGH SCYL1 TMPO USP34 H4C3 CBR3 PHLDA1 EVA1B MCM5 OSTM1 MARCKS HNRNPH3 SUSD6 DPP7 MSRB3 MCM6 RIN2 CENPN PIMREG CLDN1 CBX1 STEAP1 ETFA PSIP1 PAICS TXN CENPF FDFT1 TYMS SRPX2 TSPYL2 MIS18A CCNB2 MMP3 NREP TEX30 VEGFA LYST PSMC2 MACROH2A2 CENPK CCDC80 WDR76 CKAP2L DCK PSMC3 ORC6 MCM2 BCAT1 MT-ND1 ARID5B SQSTM1 SOX11 OSMR ATP6V0D1 TMED10 SLC6A8 LIMK1 PCLAF STX4 PARPBP RAC2 PSAP DUSP14 VASN KNSTRN MGST1 EEF2 NAMPT TAGLN CKS1B SPRY4 CDH6 FHL2 TBC1D10A TPX2 ATP6V1C1 PFDN1 MME PRDX3 ARFGAP1 FGFRL1 IGF2 TSPAN14 MT2A ATN1 PHLDB1 TMEM63A UBE2T TTLL4 WBP4 BANF1 RANBP1 IL6 PLCB4 SRSF7 TMEM154 KDM5C ATXN7L3 COL27A1 CAVIN3 TMEM156 TPRKB GM2A CNN2 SH3BGRL3 SRSF6 CLSPN SELENOK CD81 CALCOCO1 NCLN ITGA4 H3-3B CHRM2 EIF4G2 KDM6B MRPS15 SNRPE CBX5 TPGS2 MARK4 MEST SCAND1 ACTA2 FAH SLC25A22 UBE4B SNAPC5 MAP9 NUDT14 RPA3 RMI2 CSNK1E DGUOK ATP6V1F DHCR7 TIMP1 MAP3K11 SLC2A6 GAPDH ARSJ CCNB1 MRPL39 ECI2 RPL36AL NDUFC2 TFPI2 AHNAK CHPF2 RPL5 PPP1R15A CTNNAL1 AMPD3 ATP2B4 TRIM59 CDH4 MORF4L2 ABCA2 KIF20A SOCS2 PGAP6 TMSB10 CTSD UBTD1 CCBE1 ERLIN1 TMEM47 TRPA1 CKS2 SPDL1 TRAF3IP2 KCTD17 DDX39A GLT8D1 CCN1 PLXNA3 RBMS3 JAG1 COL6A3 DIAPH3 B2M BRCA1 TFRC BLCAP CWC15 HMGB1 TNFRSF10D LARP7 CDC34 ARPC2 ARF4 VEGFB CENPW LAPTM4A SLC2A13 MANBAL NUF2 SRPX PIM3 RPS7 ENY2 NFE2L1 MT1X SAT1 IGF2R ZWINT H2AZ2 ZFAND3 GGA3 MRPL13 USP1 GABRB1 SLC20A1 RNF187 RAN HNRNPK CRIM1 TNFAIP3 TRAF4 TGFB1I1 CALU CLU TMEM106C SRRM2 SLC6A15 MT-ATP6 OTUB2 SASH1 HIVEP3 HMBS SLC52A2 PDE4B STC1 CDH11 CHMP2A UTP11 GLUL AP2S1 CACYBP UBE2E1 CTSA NFKBIZ COL1A2 TMCO1 EPS8 S100A10 FASN DUSP3 CDK9 FEN1 CENPM AVPI1 HJURP GPD2 TMEM259 PRR11 LDB1 SLC9A1 CHST2 LRP10 BTBD2 CDK6 OSTC MCM4 IRAK2 GLIPR2 LAMA1 TMEM14B RAD51AP1 PTPN12 SKA1 TIMM17A ACACA POU2F2 ACTG2 SGCB TAGLN3 TNFSF4 RAB36 DLGAP5 SYDE1 DEDD2 MID1IP1 TXNDC12 UBALD2 PRIM1 ARPC5 ALCAM HACD3 HMGN1 TOP2A ZWILCH MDH1 CDH2 CAP2 LDLR KIAA1217 RGS17 PTDSS2 ANKRD36 SQOR GMNN RAB3B HPF1 APOBEC3B NCKAP5L CCT4 CXCL8 THY1 SNRNP40 SPC24 WBP2 UBE2I COL6A2 LAMC2 SUCLG1 CALM2 EIF5 SLC8A1 PAMR1 PDGFA HAUS1 PLAC9 HNRNPR KIF11 CST3 SUMO2 CPAP THRAP3 SERPINB2 CLCN3 ILF2 CENPP ZNF738 YWHAH DYNLL1 NFKBIA ASPM CCT6A UAP1 HPCAL1 CCNL2 ABLIM3 H6PD HELLS ARMC9 HNRNPA1 ENO1 FAM3A KIF4A PTGER2 AMPD2 MCM3 TACC3 HNRNPA2B1 IL11 CMSS1 VAT1 PDIA3 CDCA5 LGALS1 AMOTL2 KIF15 PRSS12 TIPARP PAPPA ITGB1BP1 ANKRD52 DCN PPP1R12C TANC2 LRFN3 GINS2 IL1RAPL1 CAMK2D SLC39A14 FGF2 LY6E HMGA1 BCL2A1 CDCA8 FST ELOB NUP85 NUSAP1 PRAG1 DYRK4 ANKRD42 SLC22A4 BBLN MAFG RFC2 RRM1 MAP1LC3B CNIH3 ANXA2 ANP32B PRDX6 RHBDF2 KIF18A HNRNPC FGF1 LMO7 EHD1 GMIP LMNA MAFF POLA1 DEPDC1B SGO2 ENC1 ITGA6 MYBL2 TK1 EREG CDCA3 PPARD ANGPTL4 RPL6 NFKB2 PHF23 PFKFB4 CNBP HAUS8 TPP1 ZBTB43 ATP6V1A C12orf75 SCG5 CXCL2 DKK1 MELK NEXN METRNL CDKN2C SREBF2 HDGF NDUFA12 SUPT5H GDF15 TRPV2 TPRG1L ZSWIM8 LIF TIMP3 FAM204A ZCRB1 TTYH3 CFL2 VPS29 NME7 MRPL18 CSRNP1 NIBAN2 NDC80 COL1A1 NUDT5 NINJ1 GPX8 PHGDH INHBA RELB POMP PREX1 AP2A1 CSNK1D SGO1 NXNL2 TPM4 ABHD17A TNFRSF1B MRPL48 EFHD2 PTN SUPT6H SNRPD1 GRINA AHNAK2 EIF3I HOXA3 MYOF ZNF217 SLC38A2 FXR2 TBC1D17 ACTG1 HMGA2 CHCHD10 MMP1 HMGB3 HMGN3 PNPLA2 PXN CHPF EXOSC8 ISCA2 EVA1A GK KIF23 RPS2 ATP5F1C HMGB2 PLPP3 GBP1 SRP9 HTT CDC23 DDA1 CKAP2 MCM7 ESD NABP1 YWHAQ TBC1D16 DHX34 VIM CDCP1 BLTP2 PPP1CA TXNL1 STEAP3 H2AZ1 EVC EXOSC9 TBC1D2 NRM BIRC5 CSRP1 TPCN1 PLAT NF1

Column: mmc3.xlsx-SCDE_time_course_growing-second-TableS2_SCDE_of_time_course_experiment_growing_secondary_senescence_related_to_Figure_1
Genes (86): CHD8 CLDN1 TNFAIP3 H2AZ1 PLEC ECE1 ID1 GABRB1 TNIP1 MAN2A1 ATN1 HRAS STMN1 CACYBP EEF2 GNB2 MGST1 CKS2 ANXA1 AGPAT2 TGFB1 TMSB4X NFKBIA COL6A1 LRP1 ID2 CTSD EMILIN1 FLNA WNT5A TLN1 MFGE8 PXDN PLAU ITGA6 ATP5F1C BGN CAMK2N1 GDI1 CLIC1 PPP1R15A STC2 NFKBIZ FAAP24 S100A10 SPHK1 SUSD6 MT2A AGRN DYNLL1 CXCL8 TFRC PKM TRPA1 SLC39A14 PEDS1 NIPAL3 FKBP8 POU2F2 CDKN3 COL4A1 EPN1 MRC2 IL11 PFKFB4 TMEM132A VCAN COL7A1 COL4A2 AK6 SLC7A2 COL6A2 PAPPA ANXA2 SLC25A6 NF1 CD248 CAPNS1 NPM1 MRPL13 TXN IL6 CALM2 ANXA5 RAN PSMG1

Column: mmc3.xlsx-SCDE_time_course_growing-second-Unnamed_5
Genes (87): STMN1 CKS2 S100A10 MRC2 EMILIN1 MAN2A1 AGRN ANXA5 TAF9 COL4A1 BGN IL11 NFKBIZ VCAN IL6 EPN1 TXN TFRC PLEC SLC7A2 COL7A1 EEF2 MFGE8 CLDN1 PXDN SUSD6 HRAS CXCL8 GABRB1 ECE1 AGPAT2 TGFB1 CALM2 SLC39A14 TLN1 PEDS1 MT-CYB NPM1 PAPPA CDKN3 PFKFB4 ANXA2 TNFAIP3 MT2A PPP1R15A FLNA RAN CAMK2N1 ID2 H2AZ1 ANXA1 SLC25A6 CD248 CLIC1 ID1 LRP1 NFKBIA ITGA6 COL6A1 CTSD ATP5F1C NF1 GDI1 MGST1 DYNLL1 MRPL13 PSMG1 POU2F2 TMEM132A TMSB4X NIPAL3 CACYBP STC2 TNIP1 COL6A2 PKM CAPNS1 PLAU SPHK1 ATN1 GNB2 FKBP8 COL4A2 TRPA1 FAAP24 CHD8 WNT5A
